Paper: PMC6751492
Source: Rummagene, which extracts columns of genes from supplementary tables. Genes are given as human symbols even where the study used another organism, and not in the table's order.

Column: mSphere.00528-19-st001.xlsx-ADE_upregulated-Gene
Genes (213): ABHD17B, ACADS, ACAP1, ADAM15, AGRN, ALDH1A1, ANKS1B, ANP32B, ARHGAP11B, ARPC1B, ASL, ATG16L1, ATP5F1C, BAX, BCL3, BMS1, CAPZA2, CD63, CD9, CDC40, CENPC, CENPT, CKAP5, CLTA, COQ6, COQ8A, COX7A2, CRYBG3, CSNK1G1, CSTPP1, DCUN1D4, DECR2, DEFB127, DGKZ, DGLUCY, DIP2B, DNASE2, DUS1L, DYNLL2, DYRK1A, ELOF1, EPG5, EPS8, ERP29, ETV5, EXOC6, FANCA, FBLL1, FBXL2, FN3KRP, FNBP4, FNDC3A, FRMD8, FUS, GALNT8, GFOD1, GGT1, GNA15, GTF2H1, GTF3C6, H1-0, H4C4, HES6, HEXD, HNRNPA1, HNRNPA2B1, HNRNPH3, HNRNPU, HYI, IL18BP, ILF2, IPO13, IPO8, IRF2BPL, IRF5, ITPRID2, ITSN2, JUND, KCTD1, KRTAP4-11, LAMP1, LBX2, LEMD2, LRRC59, LSM14B, LTBP4, LYRM4, LZTFL1, MAP2K4, MAPRE3, MAX, MBD5, MBOAT2, MCPH1, METAP1, METTL2B, METTL8, MGST1, MITF, MLF2, MRM2, MRPL41, MRPS11, MT-ATP6, MT-CYB, MT-ND1, MT-ND2, MT-ND4, NCBP2, NDRG2, NDUFA10, NDUFS5, NGDN, NPM1, NUDT12, NUMBL, OR10G3, OR2B11, ORC5, OSBPL5, PAOX, PCCA, PDE6D, PDLIM2, PGAP3, PHOSPHO1, PHYHD1, PLEKHA2, PLIN3, POLR2G, PPIB, PREB, PRKAB1, PRKAR2B, PRPF19, PRPF3, PRPF38B, PSEN2, PSMD3, PSME3IP1, PTGES3L-AARSD1, PTGS1, PTPN12, PTRH1, RAB13, RAB35, RAD23B, RASSF1, RILPL2, RNF187, RNH1, RPA3, RXRA, RYBP, S100A6, SASH3, SCAMP4, SCFD1, SCPEP1, SERTAD1, SERTAD2, SF3B1, SH3BP5, SLC39A11, SLC5A6, SLIT1, SNRNP48, SNRPA1, SNRPC, SNRPE, SNRPF, SP4, SPATA20, SPMIP4, SSBP2, SUPT6H, TAF1B, TFDP2, THOP1, TIMMDC1, TMED9, TMEM259, TMEM45A, TMEM51, TMEM91, TMEM9B, TMSB4X, TNRC6A, TP53I11, TPP1, TRPV2, TSG101, UBE2J2, UBL4A, UBQLN2, ULK1, UTP3, VAV3, WDR90, YTHDC1, ZBTB20, ZDHHC13, ZHX3, ZNF254, ZNF286A, ZNF382, ZNF559, ZNF561, ZNF668, ZNF671, ZNF707, ZNF91, ZSCAN2

Column: mSphere.00528-19-st001.xlsx-DENV-2_upregulated-Gene
Genes (56): ADAM15, ADCY9, AGRN, ALDH1A2, BBS1, BBS4, BEX3, C18orf21, CAB39L, CAMTA2, CCDC88C, CCNK, DAAM1, FANCA, FAR1, FOXK1, GBP3, GRAMD4, HMGN4, IQCE, ITPRIPL2, KMT5C, LPP, LTBP4, MBD5, MBOAT2, MRPS11, NDRG2, NPIPB5, NUMBL, ORAI2, OSBPL5, PAOX, PCYT2, PGM3, PITPNM1, PLCD1, PML, PRKAB1, PRKCE, PRMT2IP, RASAL1, RASL10A, SCAMP1, SELENOO, SH3YL1, SLA, SLC39A11, SLC67A2, TRPT1, TTLL3, UAP1L1, VAV3, ZNF224, ZNF517, ZNF81

Column: mSphere.00528-19-st001.xlsx-HIADE_upregulated-Gene
Genes (137): ACADS, ADAM15, ADCY9, AFTPH, AGO3, AHI1, AIP, AMPD3, AP3M2, ARL3, ATF7IP, ATN1, AURKAIP1, AVL9, B3GALT6, B4GALT5, BBS1, BCL3, CCDC82, CDC14A, CENPT, CMAS, COX4I1, DEPDC5, DHX9, DNASE2, DPEP2, DPYSL2, DYNLL1, ELOF1, EMC7, EMP3, ENO2, EZH2, FAM193B, FBXW4, FKBP2, GAA, GNA15, GPATCH4, GPX2, H3-3A, HNRNPA1, IL27RA, INPPL1, IPO8, KANSL1L, KBTBD8, KDM6B, LOXL2, LPP, LTBP4, MAFG, MAP2K7, MGST1, MICAL3, MMAA, MOB2, MRPS11, MRTFB, MT-ATP6, MT-ND1, MT-ND2, MT-ND4, MYO1G, NBDY, NBPF15, NDRG2, NGDN, NPM1, NR1H2, OARD1, OLA1, OR2M4, PA2G4, PAOX, PCGF2, PCYT2, PDCD10, PLCG1, PLEKHG2, PPP1R15A, PRKCH, PRMT2IP, PROSER3, PSMD10, PSPC1, PTRH1, RAB13, REV3L, RFX2, RUFY3, S100A10, SART1, SCAMP4, SCMH1, SCPEP1, SEC61A2, SELENOO, SFSWAP, SH3BP5, SH3PXD2B, SLC2A6, SLC39A11, SOCS4, SPOUT1, SRP54, SUPT6H, SYT17, SYTL3, TATDN1, TBL3, TMED9, TMEM176B, TMEM51, TMTC4, TOB2, TPP1, TRIM2, TXNRD2, UBE2D2, UBE2E1, UBXN4, UGP2, ULK1, VDAC1, VPS36, WRNIP1, ZBTB17, ZNF106, ZNF20, ZNF224, ZNF28, ZNF444, ZNF624, ZNF749, ZNRF2

Column: mSphere.00528-19-st001.xlsx-ADE_downregulated-Gene
Genes (118): ANKMY1, ANTKMT, AP4M1, APPL1, ARHGAP24, ARHGAP35, ARHGAP6, ARL15, ARL5A, ATXN7, BBS7, BCL6, BCS1L, BORCS8-MEF2B, BRCA2, CARM1, CBFB, CCNC, CEBPA, CEP44, COQ7, COXFA4, CREB3L4, CRTC1, DAPP1, DENND5B, DENND6A, DHRS13, DUS2, FAM107B, FANCD2, FBH1, FBXO25, FETUB, FGGY, FOXRED1, GLUD1, GNA12, HEG1, IFT74, IL1B, IRAK2, KNL1, LINS1, LRRC30, LRSAM1, LSM12, MAP2K3, MAPKAPK5, MAST3, MATCAP1, MECP2, MED27, MET, METTL1, MGLL, MIGA2, MTFR1, MYO15B, NKG7, NOL10, NUB1, OSCAR, PANK3, PAX8, PBX3, PGAP2, PLA2G6, PPIF, PTDSS2, PTPRE, RABL2A, RASSF8, RBBP8, RBM19, RGS3, RHBDD1, RIN2, RNF19B, RNF216, RPL27, RUSC1, SGPP2, SKI, SLC26A6, SLC2A1, SLC6A12, SMC5, SPINT1, ST6GAL1, STARD3NL, THADA, TLR2, TMEM184B, TMEM97, TNFAIP2, TNFAIP3, TNRC6C, TNS2, TRAF1, TRMT11, UBE2V2, USPL1, VAC14, WDR19, WDR4, WDR49, YAF2, ZBTB7B, ZDHHC12, ZMYND8, ZNF195, ZNF202, ZNF267, ZNF276, ZNF35, ZNF518A, ZNF7

Column: mSphere.00528-19-st001.xlsx-DENV-2_downregulated-Gene
Genes (102): ARHGAP15, ARMC9, ATG3, CA5B, CAPRIN2, CCDC102B, CCL3, CCL4L2, CCNE2, CD22, CREB5, DDX10, DEK, DENND5B, DLG1, DMAP1, DNAJA3, DUSP2, ELP6, EXOSC10, FETUB, FGD3, FMN1, GALE, GNG2, HLTF, ICAM5, IDO1, IER3, IFT80, IL1B, IL1RN, KCNJ15, KRABD5, LRRC30, LRRC49, MAP2K3, MATCAP1, MDC1, MET, MGLL, MPHOSPH9, MRPL19, MTAP, MTX1, NDUFA1, NIFK, PEX16, PHLDB1, PLA2G6, PMAIP1, POLB, PPIP5K2, RABGGTA, RBM19, RGS3, RPL24, RPL26, RPL27, RPL28, RPL30, RPL31, RPL35, RPL36AL, RPL4, RPS11, RPS12, RPS15, RPS17, RPS18, RPS21, RPS24, RPS25, RPS27, RPS3, RRM1, RTN2, S100A9, SEC23B, SLC39A8, SMC5, SNX24, SPATS2, ST7, TBCE, TMEM144, TMEM97, TNIK, TP53BP1, TRAF1, TSGA10, UBB, UBC, UCK2, URI1, WDR49, ZC3H6, ZDHHC12, ZNF112, ZNF35, ZNF518B, ZNF875

Column: mSphere.00528-19-st001.xlsx-HIADE_downregulated-Gene
Genes (98): A2M, AARS1, ACTB, ADGRE1, AFDN, AP3S2, ARHGAP15, ATAD2, BBS7, BCL6, CARS2, CASP9, CBX6, CCDC102B, CCDC66, CCNE2, CHN2, CIAO1, CREB5, CSAD, DCAF16, DENND5B, DIS3L2, DNAJB5, DNAJC15, ECPAS, EEF1AKMT1, EXOSC10, FAM222B, FCER1G, FETUB, FMN1, GCN1, GSR, HMGN2, HMGN5, ICAM5, IDO1, IFT74, INTS9, KANK2, KLHL36, LMNB1, LRRC23, LRRC30, LTA4H, MAP2K3, MAPKBP1, MBTPS1, MDC1, MECP2, MET, MIEF1, MSR1, NAA16, NR2C1, PDLIM5, PFKL, PGAP2, PHACTR2, PIGL, PLK2, PLXNA3, POLM, PRPF40A, PTEN, PTPRC, PTTG1, RAD52, RBM19, RNF19B, RPP38, RPS27, RSAD2, SCAPER, SLC22A5, SLC25A29, SLC30A4-AS1, SLFN12, SMC5, SMCHD1, SMIM15, SRR, SRXN1, SSU72, SYNJ2, TAF1C, TBC1D14, TMEM144, TRAPPC2, TSC22D2, USP28, WDR47, WDR75, ZBTB38, ZNF518B, ZNF655, ZSCAN26
